Paper: PMC7648259
Source: Rummagene, which extracts columns of genes from supplementary tables. Genes are given as human symbols even where the study used another organism, and not in the table's order.

Column: CTI2-9-e1185-s002.xlsx-Sup_table_2_All_proteins-Unnamed_2
Caption: characterised as having either high‐ or low‐level inflammation based on SF white cell counts **1**  Click here for additional data file
Genes (945): A1BG A2M ABCC1 ABHD14B ABI1 ABI3 ABI3BP ACAN ACAP1 ACAP2 ACLY ACSL4 ACTB ACTBL2 ACTG1 ACTN1 ACTN4 ACTR2 ACTR3 ADAM10 ADAM17 ADAM8 ADD1 ADD3 AFDN AGTRAP AHNAK AIDA AK1 AKR1A1 ALDH1A1 ALDH3B1 ALDH9A1 ALDOA ALDOC ALOX15B ALPL AMBP ANAPC1 ANKH ANKRD30B ANO6 ANPEP ANXA1 ANXA11 ANXA13 ANXA3 ANXA4 ANXA5 ANXA6 ANXA7 AP2A1 AP2B1 AP2M1 AP2S1 AP4B1 APBB1IP APCS APLP1 APMAP APOA1 APOB APOD APOE APOH APRT AQP1 ARF4 ARF5 ARF6 ARFGAP3 ARG1 ARHGAP25 ARHGAP31 ARHGAP4 ARHGAP45 ARHGDIA ARHGDIB ARHGEF1 ARHGEF6 ARID1B ARL3 ARL6IP5 ARPC1B ARPC2 ARPC3 ARPC4 ARPC5 ARRB1 ARRDC1 ATIC ATP11A ATP1A1 ATP1B1 ATP1B3 ATP2B1 ATP2B4 ATP5F1A ATP5F1B ATP6V0D1 ATP6V1A AXL AZU1 B2M BAIAP2 BASP1 BCAT1 BCKDHA BDKRB2 BID BIN2 BLVRA BLVRB BRK1 BSG BST1 BTF3L4 BTN2A1 BZW1 C16orf54 C19orf38 C1QA C1QB C1QC C3 C4BPA C5 C5AR1 C6 C7 C8A C8B C8G C9 CA4 CADM3 CALM3 CALR CAMKV CAMP CANX CAP1 CAPG CAPN1 CAPN2 CAPNS1 CAPZA1 CAPZA2 CAPZB CASK CAST CAT CBL CCDC69 CCDC74A CCDC81 CCNY CCR1 CCT2 CCT3 CCT6A CD14 CD247 CD248 CD300A CD3E CD44 CD47 CD5L CD63 CD82 CD84 CD9 CD93 CDA CDADC1 CDC42 CDC42SE2 CDC50A CDH1 CEACAM3 CEACAM6 CEACAM8 CHD6 CHMP4B CHMP6 CHP1 CIB1 CKLF CLIC1 CLIC2 CLIC4 CLIC5 CLTC CLU CMTM6 CNDP2 CNP CNRIP1 COL15A1 COL1A2 COL6A1 COL6A2 COL6A3 COLEC12 CORO1A CORO1C CORO7 COTL1 CP CPNE1 CPNE2 CPNE3 CPNE8 CPPED1 CPS1 CRABP2 CRIP2 CRKL CROCC CSE1L CSK CTDSP1 CTNNA1 CTNNA2 CTNNB1 CTNND1 CTSG CXCL13 CYBA CYBB CYBRD1 CYFIP1 CYFIP2 CYRIA CYRIB CYTH1 DAB2 DBNL DDAH1 DDAH2 DDR2 DEF6 DIAPH1 DIAPH2 DIP2B DNAJA1 DNAJA3 DNASE1 DOCK10 DOCK11 DOCK2 DOCK5 DOCK8 DOK2 DOK3 DPYSL2 DPYSL3 DSG1 DSP DYNLL1 DYSF EBF3 EDIL3 EEF1D EEF1G EEF2 EFHD2 EFNB1 EFR3A EGFR EHD1 EHD2 EHD3 EHD4 EIF3D EIF4A1 ELMO1 ELMO2 ELP1 ENAH ENO1 ENPP1 ENTPD1 EPB41 EPB41L2 EPB41L3 EPHB2 EPS8 EPX ERBIN EVA1B EVI2B EYA3 EZR F2 F5 FABP3 FABP5 FAM180B FAP FARP1 FAS FBP1 FBP2 FBXO41 FCAR FCER1G FCGBP FCGR3B FCN2 FERMT2 FERMT3 FGA FGB FGG FGR FHL1 FKBP1A FLNA FLOT1 FLOT2 FMNL1 FMNL2 FN1 FPR2 FSCN1 FTH1 FTL FYB1 FYN G6PD GAA GANAB GAP43 GAPDH GAS7 GBE1 GBP2 GBP5 GC GCA GDI2 GFPT2 GIMAP8 GIT2 GJB2 GLIPR2 GLOD4 GMIP GNA11 GNA13 GNAI2 GNAI3 GNAQ GNAS GNB1 GNB2 GNB4 GNG12 GNG2 GNG5 GNPDA1 GOLGA7 GOLPH3 GPI GPNMB GPRC5A GPRC5C GPX1 GRB2 GRK2 GRK5 GRK6 GRN GSN GSTO1 GSTP1 GULP1 H1-5 H3C1 H3C15 H4C1 HAPLN1 HAS1 HBB HCK HCLS1 HEBP1 HEBP2 HEG1 HK3 HLA-A HLA-B HLA-C HLA-DPA1 HLA-DPB1 HLA-DQA1 HLA-DQB1 HLA-DRA HLA-DRB1 HLA-DRB3 HLA-DRB4 HLA-G HNRNPA2B1 HNRNPA3 HNRNPF HNRNPK HNRNPR HP HPR HPX HSP90AA1 HSP90AB1 HSP90B1 HSPA5 HSPA6 HSPA8 HSPB1 HSPD1 HSPG2 HTATIP2 HTRA1 HVCN1 HYOU1 ICAM3 IDH1 IFITM2 IFNGR1 IGF1R IGF2R IGSF6 IL17RA ILK IQGAP1 IST1 ITGA3 ITGA4 ITGA5 ITGA6 ITGAL ITGAM ITGAV ITGAX ITGB1 ITGB2 ITGB5 ITIH2 ITIH4 JAK1 JAK2 JCHAIN JMJD1C JOSD1 JUP KCNAB2 KCTD12 KIF5B KLHDC8A KPNB1 KRAS KRIT1 KRT18 KRT2 KYNU LAMP1 LANCL1 LAP3 LAT2 LCK LCN2 LCP1 LCP2 LDHA LDHB LGALS3BP LILRB1 LILRB2 LILRB3 LILRB4 LIMS1 LIN7C LITAF LLGL1 LMAN2 LMNA LRCH4 LRG1 LRP1 LRRC25 LRRC57 LRRC7 LSP1 LST1 LTA4H LTB4R LTF LYN LYZ M6PR MAMDC2 MAN1A1 MAN2A2 MAN2B2 MAP4K4 MAPK1 MAPRE1 MARCKS MARCKSL1 MARK2 MARK3 MASP2 MCEMP1 MDGA1 MDH1 MEAK7 MEDAG MEST MFGE8 MGAM MINDY1 MME MMP9 MPO MPP1 MPZL1 MSN MSRA MTSS1 MVB12B MYADM MYH9 MYL6 MYO1B MYO1C MYO1D MYO1E MYO1F MYO1G MYOF MYT1L NAGK NAMPT NAPA NAPG NAPRT NCCRP1 NCF2 NCF4 NCK1 NCKAP1 NCKAP1L NCSTN NDRG1 NFAM1 NHERF1 NIBAN1 NIBAN2 NID1 NINJ1 NLN NME2 NOS2 NOTCH2 NPEPPS NPM1 NPTN NSF NSMF NT5E NTN1 NUCLEOLIN NUMA1 OAS1 OGFRL1 ORM1 OSBPL2 OSTF1 P2RX7 P4HB PACSIN2 PADI3 PADI4 PAFAH1B2 PAG1 PAK1 PAK2 PALM2AKAP2 PANK4 PARK7 PARVA PARVG PCBP1 PCDHB12 PCNA PDCD10 PDCD6 PDCD6IP PDGFRA PDIA3 PDIA4 PDIA6 PEBP1 PECAM1 PEF1 PEPD PFKP PFN1 PGAM1 PGD PGK1 PGM1 PGM2 PHOSPHO1 PI4KA PIGR PILRA PINK1 PIP4K2A PITPNB PKM PKN1 PKP1 PLBD1 PLCB2 PLCD1 PLEC PLEK PLEKHG2 PLEKHO1 PLEKHO2 PLIN3 PLP2 PLPP1 PLS3 PLSCR1 PLSCR3 PLXNA1 PLXNB2 PLXNC1 PNP PPA1 PPFIA1 PPIA PPIB PPP1CC PPP2R1A PRAM1 PRDX1 PRDX5 PRDX6 PRELP PREX1 PRG4 PRKAR1A PRKAR2A PRKCA PRKCB PRKCD PRKCSH PRKDC PROS1 PRSS3 PSAP PSD4 PSMA1 PSMC1 PSME1 PSME2 PTAFR PTBP1 PTGDS PTK2B PTPN3 PTPN6 PTPRA PTPRC PTPRCAP PTPRE PTPRG PTPRJ PTTG1IP PYCARD PZP RAB10 RAB12 RAB13 RAB14 RAB18 RAB1A RAB21 RAB23 RAB27A RAB2A RAB31 RAB34 RAB35 RAB5B RAB6C RAB7A RAB8A RAB8B RAC2 RACK1 RAD51AP2 RALA RALB RAN RAP1A RAP1B RAP2C RASA2 RASA3 RASAL3 RCSD1 RDX RELL1 RETN RFTN1 RGS14 RGS19 RHBDF2 RHEB RHOF RHOG RIMS2 RIPOR2 RNASE3 RNF213 RNH1 RNPEP ROCK1 ROCK2 RP2 RPL5 RPL6 RPL8 RPLP1 RPN1 RPS21 RPS3 RPS5 RPSA RRAS RSU1 RYR2 S100A10 S100A11 S100A12 S100A13 S100A4 S100A6 S100A8 S100A9 SAA1 SAFB SALL3 SASH3 SCARB1 SCARB2 SCIMP SDCBP SELENBP1 SELPLG SERPINA1 SERPINA3 SERPINB1 SERPINC1 SERPIND1 SERPINF2 SETX SH2D1A SH2D3C SH3BGRL SH3BGRL3 SH3BP5L SIGLEC9 SIRPA SIT1 SKAP2 SLC12A7 SLC16A1 SLC16A3 SLC1A4 SLC1A5 SLC25A5 SLC29A1 SLC2A1 SLC2A5 SLC31A1 SLC38A2 SLC39A14 SLC3A2 SLC43A3 SLC44A1 SLC44A2 SLC46A1 SLC4A1 SLC4A2 SLC7A2 SLC9A1 SLK SMG1 SNAP23 SNX2 SNX5 SNX9 SOAT2 SOD1 SPN SPP2 SPR SPTB SRC SRFBP1 SRGAP2 SRI SSBP1 SSC5D STAT1 STAT3 STEAP2 STEAP3 STEAP4 STIP1 STK10 STK38 STK38L STOM STRA6 STX11 STX2 STX3 STX4 STX7 STXBP1 STXBP2 STXBP3 SVEP1 SVIP SYK SYNCRIP SYPL1 TAGLN2 TALDO1 TAPBP TBC1D10A TBC1D10B TBC1D10C TCP1 TES TF TFRC TGFBR1 TGM2 THY1 TKT TLN1 TLR2 TMBIM1 TMC6 TMC8 TMEM154 TMEM54 TMSB4X TNFAIP2 TNFAIP3 TNFAIP8 TOLLIP TOM1 TOP3B TPBG TPI1 TPM4 TPPP3 TPT1 TRIM23 TRIM34 TRIM47 TRIP10 TRPV2 TSG101 TSPAN15 TSPAN7 TTC7A TTR TTYH3 TUBB8 TWF2 TXN TXNIP TYK2 TYMP TYROBP UAP1 UBA1 UCHL3 UGDH UGP2 UMOD UQCRC1 USP37 VAMP3 VAMP5 VASP VAT1 VAV1 VCAN VCL VCP VIM VNN1 VNN2 VPS26A VPS28 VPS33B VPS35 VPS4B VSTM1 VTN VWF WARS1 WASF2 WBP2 WDR1 WIPF1 XRCC5 YES1 YKT6 YWHAB YWHAE YWHAG YWHAH YWHAQ YWHAZ ZC3HAV1 ZCWPW2 ZDHHC18 ZDHHC20 ZDHHC5 ZFYVE28 ZNF404 ZNF804B ZWINT ZYX

Column: CTI2-9-e1185.nxml--UniProt_gene
Caption: joints with high‐level inflammation (Figure 1f), differential expression analysis of the proteomics dataset identified 4**5**  Details of the 54 synovial fluid extracellular vesicle (EV) proteins significantly differentially expressed between RA patients with high and low‐level inflammationPTPRJCTSGRAC1CAPZA1AHNAKTXNIPGRB2STXBP2CORO1AEDIL3FAM129AERBB2IPCA4ANXA3WARSEHD1CAP1EVI2BGRK6MYO1BFLOT2APOBPDCD6ANPEPBST1ITGALPDCD6IPCBLFGRLCP1STK10HCKDOCK2DSPGNB2MPOPPIALTFPGDSLC9A3R1RAP2BSERPINA3PTPN6ACANSLC4A1STXBP3CPRASAL3NCF1CMFGE8SDCBPF2FAM49BHSPA1B
Genes (9): ACTB ANXA1 ANXA2 ANXA4 ANXA6 ARF1 FGB GLIPR2 MSN

Column: CTI2-9-e1185.nxml--Gene_names
Genes (53): ACAN AHNAK ANPEP ANXA3 APOB BST1 CA4 CAP1 CAPZA1 CBL CORO1A CP CTSG CYRIB DOCK2 DSP EDIL3 EHD1 ERBIN EVI2B F2 FGR FLOT2 GNB2 GRB2 GRK6 HCK HSPA1B ITGAL LCP1 LTF MFGE8 MPO MYO1B NHERF1 NIBAN1 PDCD6 PDCD6IP PGD PPIA PTPN6 PTPRJ RAC1 RAP2B RASAL3 SDCBP SERPINA3 SLC4A1 STK10 STXBP2 STXBP3 TXNIP WARS1
